Source: Rummagene, which extracts columns of genes from supplementary tables. Genes are given as human symbols even where the study used another organism, and not in the table's order.

Genes (7): C2, C3, C4A, C5, C6, C7, C9
Column: 41598_2025_Article_4931.nxml-Table_1-Labels; 41598_2025_Article_4931.nxml-Table_2-Classes; 41598_2025_Article_4931.nxml-Table_3-Classes

Paper: PMC12216478
